Paper: PMC8645200
Gene lists read by software from the paper's tables and supplementary files (Rummagene). Names were converted to human gene symbols, whatever the organism studied; row order is not kept.

Column: EVL3-5-595.nxml--Gene_Name
Caption: singletons needed to obtain SDS scores after filtering. Many SNPs have elevated sSDS scores (**1**)  Genes that overlap or lie close to Bonferroni‐significant sSDS regions. The “High, Low N 0” column specifies which genes are close to significant SNPs for each N 0 modelPPM1LTMCC3CEP83U6CTSOTDO2OR12D2HOR12D2EGAREM1NTM
Genes (7): CTSO, CEP83, TMCC3, PPM1L, TDO2, GAREM1, NTM
